Paper: PMC4581178
Source: Rummagene, which extracts columns of genes from supplementary tables. Genes are given as human symbols even where the study used another organism, and not in the table's order.

Column: ijms-16-16953-s001.xlsx-Table_S2-Table_S2_The_potential_gene_targets_for_differentially_expressed_miRNAs_in_SLE_patients_versus_healthy_donnors_memory_B_cells
Caption: Click here for additional data file
Genes (158): AGFG1, AGO1, AGO2, ANLN, APC, ARC, ATF6, ATN1, BACE1, BCL2, BCL6, BDNF, BRCA1, CBX7, CCND1, CCNE1, CCNE2, CCNF, CD46, CDC14A, CDC25A, CDH1, CDK6, CDKN1A, CDKN2A, CDKN2D, CEBPA, CEBPB, CFH, CHAMP1, CHEK1, CHRD, CISH, COL9A1, COMP, COX8A, CREB1, CXCL8, DCC, DCX, DDIT3, DICER1, DNMT1, DROSHA, E2F1, E2F3, ELAVL1, ELAVL2, ELSPBP1, EPHA3, EPHB2, ERBB2, ETS1, FABP7, FGF8, FMR1, FOXG1, FOXO1, FOXP1, FOXP2, FUT4, FZR1, GFAP, GHRHR, GRB2, GRIA1, GRIN2A, GRIN2B, GSX2, GYPE, HDAC9, HES1, HGF, HGFAC, HMOX1, IFNG, IGF1R, IGFALS, IL1B, IL23A, ITGB1, JUN, KIF23, KRAS, LARP6, LIN28A, LIN28B, MAP2K1, MAPK3, MEIS2, MET, MMP13, MMP9, MPI, MTOR, MYC, MYCN, MYD88, NELL1, NEUROD1, NEUROG3, NF2, NFKB1, NOG, NOTCH1, NPAT, NR2E1, NRGN, NTRK3, PAK3, PAX6, PDGFA, PDGFRB, PDXP, PMP22, POU2F2, PRDM1, PROM1, PTBP2, PXMP2, RAB34, RARA, RASSF1, RCOR1, REST, RHD, RIDA, ROBO1, ROS1, RPE, RUNX1, S100B, S1PR4, SIRT1, SLC22A3, SLC27A4, SLC7A5, SOAT1, SOCS2, SOX2, SRF, STAT3, STAT6, STMN1, SYK, SYNE1, TENM1, TFRC, TGIF2, TLR2, TLR4, TP53, TP73, TRPM3, TSPAN12, UNC5C, VEGFA, WEE1

Column: ijms-16-16953-s001.xlsx-Table_S2-Unnamed_1
Caption: Click here for additional data file
Genes (5): API5, ARCN1, DICER1, SOAT1, STAT1

Column: ijms-16-16953-s001.xlsx-Table_S2-Unnamed_2
Caption: Click here for additional data file
Genes (13): CDH6, DICER1, GOLPH3, HNRNPD, MTMR12, NFKBIA, NPR3, SH3BP4, SUB1, TIAL1, TLR4, TNF, ZFR

Column: ijms-16-16953-s001.xlsx-Table_S2-Unnamed_3
Caption: Click here for additional data file
Genes (52): AKT1, AP2M1, ARPC5L, BRCA1, CCPG1, CD44, CHAMP1, CHD4, CSF1, DDX5, DMPK, EPCAM, ESR1, FABP4, FASN, FGFR1, FOSB, GFAP, GULP1, HOXD10, ID4, IGF1R, INPPL1, ITPR1, LRG1, MAP2K1, MAPK1, MAPK9, MBD4, MED1, MERTK, MEST, MLC1, MYCN, NCOA6, NIT1, PIAS1, PPARG, PTPRN2, RASA1, RB1, RHOC, RHOD, ROCK1, RUNX2, SIGMAR1, SOX4, SYNGAP1, TAF10, THBS1, TNC, TP53

Column: ijms-16-16953-s001.xlsx-Table_S2-Unnamed_4
Caption: Click here for additional data file
Genes (121): ACVR2A, AGAP2, AGO1, AGO2, AKT1, ALPL, BDNF, BHLHE22, BMP2, CCN2, CCND1, CCND2, CCNE2, CD40, CDC6, CDK4, CDK6, CDK8, CDKN1A, CDKN2A, CHFR, CHRD, CIB1, CLOCK, COL1A1, COL4A2, COL5A3, COMP, COX8A, CPEB2, CPEB4, CREB1, CSF1, CTDSP2, CTNNBIP1, CXCL12, DDX20, DES, DGCR8, DICER1, DLL1, DNAH8, DROSHA, DUSP2, EGR1, EPCAM, EZH2, FBXW7, FH, G6PD, GEMIN4, GHRHR, GSK3B, HDAC4, HDAC9, HMGA1, HMGA2, HOXA5, HUWE1, IFNG, IL17A, IL2, IL6, INKA2, JUN, KLF2, KLF4, LIF, MAP2, MAP3K12, MAP3K2, MAPK3, MAPK8, MARK2, MAS1, ME1, MECP2, METAP2, MMP9, MRGPRX3, MTDH, MYC, MYOD1, NFKB1, NFYC, NOG, NPC1, NPHS2, PDXP, PI3, PIK3CA, PIWIL1, PLAG1, POU4F2, PPFIBP2, PTEN, PTP4A1, R3HDM1, RB1, RDX, RIDA, RRBP1, RUNX2, SCPEP1, SH3BP4, SMAD1, SMAD3, SOX6, SULT2A1, TAF12, TAF9, TARBP2, TGFB1, TGFB3, TGFBR2, TUT4, UBL4A, VAMP2, WT1, XPO5, ZNRD2

Column: ijms-16-16953-s001.xlsx-Table_S2-Unnamed_5
Caption: Click here for additional data file
Genes (9): ADIPOQ, ANPEP, ARCN1, CDKN2D, EHHADH, ERBB2, G6PC1, RUNX3, TLR4
